Source: Rummagene, which extracts columns of genes from supplementary tables. Genes are given as human symbols even where the study used another organism, and not in the table's order.

Genes (960): ABCA1 ABCA10 ABCA3 ABCA5 ABCA8 ABCC9 ABCG2 ABL2 ABTB3 ACAT2 ACKR4 ACO1 ACP5 ACTA2 ADAMTS1 ADAMTS20 ADAMTS6 ADAP1 ADAR ADCY2 ADGRB2 ADISSP AFF3 AIF1L AIM2 AK1 AKAP12 AKAP7 AKR1B10 AKR7A2 ALDH1L2 ALDH3B1 ALDH4A1 ALDH7A1 AMIGO2 AMOTL2 AMTN ANAPC15 ANGPT4 ANGPTL4 ANKFY1 ANKIB1 ANKRD37 APLN APOBEC3F APOBEC3G APOL1 APOL2 APOL3 APOL6 AQP5 ARB2A ARHGDIB ARHGEF37 ARID3B ARID5A ARL14EPL ARL3 ARL4D ARRB1 ARRB2 ARRDC3 ARSG ASAH1 ASAH2B ASIC1 ASNS ASPHD2 ASS1 ASTN2 ATF3 ATP10D ATP6V0E2 ATPSCKMT ATXN7L1 AURKB AXL B3GNT5 B9D1 BAHCC1 BAMBI BASP1 BATF2 BAZ1A BAZ2A BCHE BFSP1 BHLHE40 BIRC2 BIRC3 BIRC5 BLTP3A BLZF1 BMF BMP2 BMX BRIP1 BST2 BTN3A1 BTN3A3 C11orf96 C13orf46 C1orf21 C1orf54 C3AR1 C3orf52 C4orf33 C6orf62 CA11 CACNA1I CALHM5 CAMK2N2 CAMKK1 CASP1 CASP10 CASTOR2 CAT CBS CCDC159 CCDC167 CCDC178 CCDC194 CCL15 CCL20 CCL23 CCL4 CCL5 CCN5 CD274 CD36 CD47 CD59 CD99L2 CDC25B CDCA3 CDH12 CEACAM1 CEACAM19 CEBPB CENPM CETN2 CETP CFB CFD CFLAR CGAS CHAC1 CHD6 CHMP5 CHSY3 CIMAP1B CLCA2 CLDN1 CLDN14 CLEC1A CLIC1 CLIC4 CLMP CLU CMBL CMTR1 CNOT6L CNP COL12A1 COL17A1 CORO2B CPA3 CPEB2 CPEB3 CPM CPNE4 CRACR2B CRELD2 CROT CRTAC1 CRYBG1 CRYL1 CSAG3 CSF2 CSRNP1 CTSF CTSH CTSS CUBN CXCL1 CXCL10 CXCL11 CXCL2 CXCL3 CXCL8 CXXC5 CYB5D2 CYFIP2 DBF4B DBI DBNDD1 DBP DCBLD1 DCP1A DDIT3 DDO DDX60 DDX60L DHFR DHRS9 DHX58 DKK1 DLL1 DMTN DNPH1 DOCK10 DOCK4 DOK3 DPEP2 DPF3 DPP4 DRC12 DTX3L DTX4 DUSP1 DUSP10 DUSP16 DUSP8 DYNC2I2 DYRK1A E2F7 EDA EDN1 EEF1A1 EEF1A2 EEF1B2 EFNB1 EFR3B EGR1 EGR4 EIF2AK2 EIF3F EIF4B ELAPOR1 ELF1 ELL2 EMILIN1 EMP2 ENKUR EPB41L3 EPHX1 ERAP2 ERRFI1 ESM1 ESRRB ETFB ETS2 FABP4 FAH FAIM2 FAM124B FAM135A FAM167A FAM167B FAM171A2 FAM186B FAM229B FAM43A FBN2 FBXL7 FBXO41 FBXO44 FBXO6 FCGRT FDXR FGF1 FGF2 FGF5 FJX1 FLOT2 FLRT2 FLRT3 FLT1 FMR1 FNDC11 FNDC3A FOSB FOSL1 FOSL2 FOXA1 FOXC1 FOXC2 FRMD5 FRMD6 FST FSTL1 FSTL3 FTL FZD5 GALK1 GALNT11 GALNT12 GALNT2 GALNT6 GAMT GBP1 GBP3 GBP4 GBP5 GCH1 GCNT1 GDPD5 GEM GET1 GGT1 GIMAP2 GLI2 GMPR GNAZ GNB5 GOLM1 GPC1 GPNMB GPR135 GPR162 GPR176 GPR180 GPR85 GPX1 GRAMD1B GRB10 GRIN2C GRIP2 GSN GSTA4 GSTM4 GTPBP1 GTPBP2 H1-0 H2BC21 HADH HAS2 HCFC1R1 HDAC9 HDX HELB HELZ2 HEPH HERC5 HERC6 HES4 HIC1 HID1 HIVEP1 HIVEP2 HIVEP3 HK2 HLA-B HLA-C HLA-F HMCN2 HOPX HOXB13 HPSE HRH1 HSD11B1L HSD17B14 HSH2D HTRA1 IDH2 IFI16 IFI27 IFI27L2 IFI35 IFI44 IFI44L IFI6 IFIH1 IFIT1 IFIT2 IFIT3 IFIT5 IFITM1 IFITM3 IFNB1 IFNL1 IFNL2 IFNL3 IFRD1 IFTAP IGFBP3 IL11 IL12A IL12RB1 IL15RA IL18BP IL1A IL1RAP IL20RB IL22RA1 IL23A IL27RA IL32 IL33R IL4I1 IL6R IL7 IL7R IMPA2 INHBA IQCJ-SCHIP1 IRAG1 IRF1 IRF2 IRF2BPL IRF7 IRF9 IRS1 ISCU ISG15 ISG20 ITM2C ITPRIP ITPRIPL2 JADE2 JAK2 JPH3 JPH4 KBTBD8 KCNG1 KCNMB4 KCNN3 KCTD12 KCTD16 KCTD4 KHDRBS3 KIAA1755 KIF26A KLF4 KLF6 KLHDC7B KLHDC8B KLHL21 KLHL42 KLK10 KLK6 KNDC1 KRT17 KRT33B KRT34 KRT81 KYAT1 KYNU LAMA1 LAP3 LAPTM4B LARP1B LCE2A LDLRAP1 LFNG LGALS3 LGALS3BP LGALS9 LGMN LIAT1 LIF LIN28B LMNA LMO2 LOC728743 LOXL1 LRG1 LRIG3 LRP1B LRP2 LRRC20 LST1 LTA4H LY6E LYNX1 LYRM9 LYVE1 MACROD2 MAFK MAGEA2B MAGED1 MAGED4B MAGEH1 MAK MANSC4 MAP2 MAP2K6 MARCHF5 MASTL MCL1 MDH1B MET MFSD12 MICB MINDY1 MLKL MMAB MMP10 MMP15 MMP16 MOB3C MOCOS MOV10 MPP1 MRPL48 MSR1 MSRB2 MSX1 MTHFD2 MTURN MVD MVK MX1 MX2 MXD1 MXD4 MYC MYCBP2 MYD88 MYEOV MYZAP N4BP1 NALCN NAV3 NBPF10 NCF2 NCOA7 NCOR2 NDRG4 NDUFAF8 NECAP1 NECTIN1 NEDD1 NEDD9 NEGR1 NEURL3 NFE2L3 NFKBIZ NIBAN1 NIPAL1 NKX2-3 NKX3-1 NLGN1 NLRC5 NLRP3 NME3 NMI NOCT NOTCH2 NPR3 NPTXR NR1D1 NR3C1 NR4A1 NR4A2 NR4A3 NRIP1 NRROS NT5C3A NT5DC2 NT5E NTHL1 NUAK2 NUDCD1 NUDT8 NUPR1 NXN OAS1 OAS2 OAS3 OASL OGFR OPN1SW OPTN OSTC OTUD4 P2RX6 PABIR3 PAFAH1B3 PANK1 PANX1 PAPPA2 PARD3 PARD6A PARP10 PARP12 PARP14 PARP6 PARP9 PATL1 PATL2 PBK PCDH9 PCDHB7 PCGF5 PCK2 PCLO PCYOX1 PCYOX1L PCYT2 PDCD1LG2 PDE6G PEX5L PGF PHACTR4 PHF11 PHLDA3 PHLDB1 PHPT1 PI4K2B PIERCE1 PIERCE2 PIGZ PIK3AP1 PIK3C2G PIK3IP1 PIR PITPNC1 PLA1A PLAAT2 PLAAT4 PLAC9 PLAGL1 PLAT PLAUR PLCB4 PLCD3 PLEKHA4 PLEKHN1 PLK2 PLSCR1 PMAIP1 PMCH PML PMVK PNPT1 PODXL POLR2L PORCN PPM1K PPP1R13L PPP1R15A PRADC1 PRKCE PRKD2 PROS1 PRR16 PRR20G PRRG4 PSAT1 PSCA PSMB8 PSMB9 PSRC1 PTGFR PTGR1 PTGS2 PTHLH PTN PTPRC PTPRU PVR PXMP2 RAB26 RAB3D RAB40B RAB6B RALB RASSF2 RBCK1 RBKS RBM43 RBMS3 RCAN1 RCN2 RCN3 REC8 REEP6 RELB RESF1 RETNLB RFLNB RGMB RGS14 RGS5 RHBDF2 RICTOR RIGI RIPK2 RIPOR2 RMI2 RNASE1 RNASEL RND1 RND3 RNF149 RNF19B RNF213 RNF31 ROGDI ROPN1L RPL22 RPL23 RPL3 RPL5 RPL7 RPL7A RPL9 RPLP0 RPS3 RPS3A RPS4X RPS6 RPS6KC1 RPS8 RRAGB RSAD2 RSPO3 RTN4RL1 RTP4 RUBCN RUNX1 S100A4 SAMD13 SAMD4A SAMD9 SAMD9L SAMHD1 SASH1 SAT1 SCARA3 SCARB2 SCLT1 SCN1B SCN8A SCN9A SDK1 SELENOM SELP SEMA6C SERPINB9 SERPINE1 SESN1 SGK1 SH2D2A SH2D5 SH3RF1 SHANK2 SHFL SHOX2 SHROOM1 SIK1 SIM2 SIPA1L1 SIPA1L3 SIRPB1 SIX1 SLC15A3 SLC16A6 SLC16A7 SLC1A4 SLC25A28 SLC25A37 SLC26A2 SLC2A1 SLC2A12 SLC38A5 SLC3A2 SLC40A1 SLC41A2 SLC43A2 SLC46A3 SLC47A1 SLC67A1 SLC6A14 SLC7A1 SLC7A5 SLC8A1 SLFN12 SLFN5 SMAD6 SMCHD1 SMIM11 SMN1 SMOC1 SMPD2 SMTNL1 SMURF2 SNAI1 SNCG SNRNP25 SOCS1 SOX15 SP100 SP110 SP140L SPACA9 SPAG6 SPATA12 SPATS2L SPC24 SPC25 SPDEF SPEN SPHK1 SPP1 SPRED2 SPRY4 SPSB1 SPTA1 SRBD1 SRD5A3 SSC4D SSR2 SSTR5 ST3GAL5 STAMBPL1 STARD13 STAT1 STAT2 STC1 STC2 STMN1 STN1 STX11 SUCNR1 SULF2 SULT1A1 SUMF1 SYNE1 SYNGR1 SYNPO2 SYT5 SYT7 TAF4B TAP1 TAP2 TCEAL1 TCEAL3 TDRD7 TEAD1 TEKTIP1 TENT5A TES TFPI2 TGFB2 TGFBR3 THAP10 THAP8 THBD THEMIS2 TICAM1 TIPE3 TK1 TLE4 TLR3 TM4SF18 TM7SF2 TMEFF2 TMEM106A TMEM123 TMEM140 TMEM141 TMEM158 TMEM171 TMEM200C TMEM229B TMEM268 TMEM273 TMEM35A TMEM62 TMEM87B TMEM8B TMEM98 TMT1A TNFAIP3 TNFRSF10D TNFRSF11A TNFRSF12A TNFSF10 TNFSF13B TNFSF15 TNFSF18 TP53 TP53I3 TPCN1 TRAF1 TRAFD1 TRANK1 TRAPPC6A TREH TRIB1 TRIB3 TRIM14 TRIM21 TRIM22 TRIM25 TRIM26 TRIM38 TRIM5 TRIM56 TRIM69 TRIO TRPC4 TSC22D1 TSC22D2 TSPAN10 TST TTC12 TTC39A TTC39B TUBA1A TUBA4A TYMP TYRO3 U2AF1 UAP1 UBA7 UBE2C UBE2L6 UBR4 UCP2 UGCG UHRF2 UQCRB USP15 USP18 USP25 USP42 VAMP8 VEGFC VIM VRK2 VSIG10L VWA5A WARS1 WDFY3 WHAMM XAF1 XDH XRN1 YEATS2 ZBP1 ZBTB21 ZBTB42 ZC3HAV1 ZCCHC2 ZCCHC24 ZFYVE26 ZMAT3 ZNF107 ZNF423 ZNF462 ZNF488 ZNF503 ZNF804A ZNFX1 ZNRF2 ZSWIM4 ZSWIM6
Column: 41467_2025_63149_MOESM3_ESM.xlsx-Supplementary_Data_1-identifier

Genes (962): ABCA1 ABCA10 ABCA3 ABCA5 ABCA8 ABCC9 ABCG2 ABL2 ABTB3 ACAT2 ACKR4 ACO1 ACP5 ACTA2 ADAMTS1 ADAMTS20 ADAMTS6 ADAP1 ADAR ADCY2 ADGRB2 ADISSP AFF3 AIF1L AIM2 AK1 AKAP12 AKAP7 AKR1B10 AKR7A2 ALDH1L2 ALDH3B1 ALDH4A1 ALDH7A1 AMIGO2 AMOTL2 AMTN ANAPC15 ANGPT4 ANGPTL4 ANKFY1 ANKIB1 ANKRD37 APLN APOBEC3F APOBEC3G APOL1 APOL2 APOL3 APOL6 AQP5 ARB2A ARHGDIB ARHGEF37 ARID3B ARID5A ARL14EPL ARL3 ARL4D ARRB1 ARRB2 ARRDC3 ARSG ASAH1 ASAH2B ASIC1 ASNS ASPHD2 ASS1 ASTN2 ATF3 ATP10D ATP6V0E2 ATPSCKMT ATXN7L1 AURKB AXL B3GNT5 B9D1 BAHCC1 BAMBI BASP1 BATF2 BAZ1A BAZ2A BCHE BFSP1 BHLHE40 BIRC2 BIRC3 BIRC5 BLTP3A BLZF1 BMF BMP2 BMX BRIP1 BST2 BTN3A1 BTN3A3 C11orf96 C13orf46 C1orf21 C1orf54 C3AR1 C3orf52 C4orf33 C6orf62 CA11 CACNA1I CALHM5 CAMK2N2 CAMKK1 CASP1 CASP10 CASTOR2 CAT CBS CCDC159 CCDC167 CCDC178 CCDC194 CCL15 CCL20 CCL23 CCL4 CCL5 CCN5 CD274 CD36 CD47 CD59 CD99L2 CDC25B CDCA3 CDH12 CEACAM1 CEACAM19 CEBPB CENPM CETN2 CETP CFB CFD CFLAR CGAS CHAC1 CHD6 CHMP5 CHSY3 CIMAP1B CLCA2 CLDN1 CLDN14 CLEC1A CLIC1 CLIC4 CLMP CLU CMBL CMTR1 CNOT6L CNP COL12A1 COL17A1 CORO2B CPA3 CPEB2 CPEB3 CPM CPNE4 CRACR2B CRELD2 CROT CRTAC1 CRYBG1 CRYL1 CSAG3 CSF2 CSRNP1 CTSF CTSH CTSS CUBN CXCL1 CXCL10 CXCL11 CXCL2 CXCL3 CXCL8 CXXC5 CYB5D2 CYFIP2 DBF4B DBI DBNDD1 DBP DCBLD1 DCP1A DDIT3 DDO DDX60 DDX60L DHFR DHRS9 DHX58 DKK1 DLL1 DMTN DNPH1 DOCK10 DOCK4 DOK3 DPEP2 DPF3 DPP4 DRC12 DTX3L DTX4 DUSP1 DUSP10 DUSP16 DUSP8 DYNC2I2 DYRK1A E2F7 EDA EDN1 EEF1A1 EEF1A2 EEF1B2 EFNB1 EFR3B EGR1 EGR4 EIF2AK2 EIF3F EIF4B ELAPOR1 ELF1 ELL2 EMILIN1 EMP2 ENKUR EPB41L3 EPHX1 ERAP2 ERRFI1 ESM1 ESRRB ETFB ETS2 FABP4 FAH FAIM2 FAM124B FAM135A FAM167A FAM167B FAM171A2 FAM186B FAM229B FAM43A FBN2 FBXL7 FBXO41 FBXO44 FBXO6 FCGRT FDXR FGF1 FGF2 FGF5 FJX1 FLOT2 FLRT2 FLRT3 FLT1 FMR1 FNDC11 FNDC3A FOSB FOSL1 FOSL2 FOXA1 FOXC1 FOXC2 FRMD5 FRMD6 FST FSTL1 FSTL3 FTL FZD5 GALK1 GALNT11 GALNT12 GALNT2 GALNT6 GAMT GBP1 GBP3 GBP4 GBP5 GCH1 GCNT1 GDPD5 GEM GET1 GGT1 GIMAP2 GLI2 GMPR GNAZ GNB5 GOLM1 GPC1 GPNMB GPR135 GPR162 GPR176 GPR180 GPR85 GPX1 GRAMD1B GRB10 GRIN2C GRIP2 GSN GSTA4 GSTM4 GTPBP1 GTPBP2 H1-0 H2BC21 HADH HAS2 HCFC1R1 HDAC9 HDX HELB HELZ2 HEPH HERC5 HERC6 HES4 HIC1 HID1 HIVEP1 HIVEP2 HIVEP3 HK2 HLA-B HLA-C HLA-F HMCN2 HOPX HOXB13 HPSE HRH1 HSD11B1L HSD17B14 HSH2D HTRA1 IDH2 IFI16 IFI27 IFI27L2 IFI35 IFI44 IFI44L IFI6 IFIH1 IFIT1 IFIT2 IFIT3 IFIT5 IFITM1 IFITM3 IFNB1 IFNL1 IFNL2 IFNL3 IFRD1 IFTAP IGFBP3 IL11 IL12A IL12RB1 IL15RA IL18BP IL1A IL1RAP IL20RB IL22RA1 IL23A IL27RA IL32 IL33R IL4I1 IL6R IL7 IL7R IMPA2 INHBA IQCJ-SCHIP1 IRAG1 IRF1 IRF2 IRF2BPL IRF7 IRF9 IRS1 ISCU ISG15 ISG20 ITM2C ITPRIP ITPRIPL2 JADE2 JAK2 JPH3 JPH4 KBTBD8 KCNG1 KCNMB4 KCNN3 KCTD12 KCTD16 KCTD4 KHDRBS3 KIAA1755 KIF26A KLF4 KLF6 KLHDC7B KLHDC8B KLHL21 KLHL42 KLK10 KLK6 KNDC1 KRT17 KRT33B KRT34 KRT81 KYAT1 KYNU LAMA1 LAP3 LAPTM4B LARP1B LCE2A LDLRAP1 LFNG LGALS3 LGALS3BP LGALS9 LGMN LIAT1 LIF LIN28B LMNA LMO2 LOXL1 LRG1 LRIG3 LRP1B LRP2 LRRC20 LST1 LTA4H LY6E LYNX1 LYRM9 LYVE1 MACROD2 MAFK MAGEA2B MAGED1 MAGED4B MAGEH1 MAK MANSC4 MAP2 MAP2K6 MARCHF5 MASTL MCL1 MDH1B MET MFSD12 MICB MINDY1 MLKL MMAB MMP10 MMP15 MMP16 MOB3C MOCOS MOV10 MPP1 MRPL48 MSR1 MSRB2 MSX1 MT-CO3 MTHFD2 MTURN MVD MVK MX1 MX2 MXD1 MXD4 MYC MYCBP2 MYD88 MYEOV MYH16 MYZAP N4BP1 NALCN NAV3 NBPF10 NCF2 NCOA7 NCOR2 NDRG4 NDUFAF8 NECAP1 NECTIN1 NEDD1 NEDD9 NEGR1 NEURL3 NFE2L3 NFKBIZ NIBAN1 NIPAL1 NKX2-3 NKX3-1 NLGN1 NLRC5 NLRP3 NME3 NMI NOCT NOTCH2 NPR3 NPTXR NR1D1 NR3C1 NR4A1 NR4A2 NR4A3 NRIP1 NRROS NT5C3A NT5DC2 NT5E NTHL1 NUAK2 NUDCD1 NUDT8 NUPR1 NXN OAS1 OAS2 OAS3 OASL OGFR OPN1SW OPTN OSTC OTUD4 P2RX6 PABIR3 PAFAH1B3 PANK1 PANX1 PAPPA2 PARD3 PARD6A PARP10 PARP12 PARP14 PARP6 PARP9 PATL1 PATL2 PBK PCDH9 PCDHB7 PCGF5 PCK2 PCLO PCYOX1 PCYOX1L PCYT2 PDCD1LG2 PDE6G PEX5L PGF PHACTR4 PHF11 PHLDA3 PHLDB1 PHPT1 PI4K2B PIERCE1 PIERCE2 PIGZ PIK3AP1 PIK3C2G PIK3IP1 PIR PITPNC1 PLA1A PLAAT2 PLAAT4 PLAC9 PLAGL1 PLAT PLAUR PLCB4 PLCD3 PLEKHA4 PLEKHN1 PLK2 PLSCR1 PMAIP1 PMCH PML PMVK PNPT1 PODXL POLR2L PORCN PPM1K PPP1R13L PPP1R15A PRADC1 PRKCE PRKD2 PROS1 PRR16 PRR20G PRRG4 PSAT1 PSCA PSMB8 PSMB9 PSRC1 PTGFR PTGR1 PTGS2 PTHLH PTN PTPRC PTPRU PVR PXMP2 RAB26 RAB3D RAB40B RAB6B RALB RASSF2 RBCK1 RBKS RBM43 RBMS3 RCAN1 RCN2 RCN3 REC8 REEP6 RELB RESF1 RETNLB RFLNB RGMB RGS14 RGS5 RHBDF2 RICTOR RIGI RIPK2 RIPOR2 RMI2 RNASE1 RNASEL RND1 RND3 RNF149 RNF19B RNF213 RNF31 ROGDI ROPN1L RPL22 RPL23 RPL3 RPL5 RPL7 RPL7A RPL9 RPLP0 RPS3 RPS3A RPS4X RPS6 RPS6KC1 RPS8 RRAGB RSAD2 RSPO3 RTN4RL1 RTP4 RUBCN RUNX1 S100A4 SAMD13 SAMD4A SAMD9 SAMD9L SAMHD1 SASH1 SAT1 SCARA3 SCARB2 SCLT1 SCN1B SCN8A SCN9A SCO2 SDK1 SELENOM SELP SEMA6C SERPINB9 SERPINE1 SESN1 SGK1 SH2D2A SH2D5 SH3RF1 SHANK2 SHFL SHOX2 SHROOM1 SIK1 SIM2 SIPA1L1 SIPA1L3 SIRPB1 SIX1 SLC15A3 SLC16A6 SLC16A7 SLC1A4 SLC25A28 SLC25A37 SLC26A2 SLC2A1 SLC2A12 SLC38A5 SLC3A2 SLC40A1 SLC41A2 SLC43A2 SLC46A3 SLC47A1 SLC67A1 SLC6A14 SLC7A1 SLC7A5 SLC8A1 SLFN12 SLFN5 SMAD6 SMCHD1 SMIM11 SMN1 SMOC1 SMPD2 SMTNL1 SMURF2 SNAI1 SNCG SNRNP25 SOCS1 SOX15 SP100 SP110 SP140L SPACA9 SPAG6 SPATA12 SPATS2L SPC24 SPC25 SPDEF SPEN SPHK1 SPP1 SPRED2 SPRY4 SPSB1 SPTA1 SRBD1 SRD5A3 SSC4D SSR2 SSTR5 ST3GAL5 STAMBPL1 STARD13 STAT1 STAT2 STC1 STC2 STMN1 STN1 STX11 SUCNR1 SULF2 SULT1A1 SUMF1 SYNE1 SYNGR1 SYNPO2 SYT5 SYT7 TAF4B TAP1 TAP2 TCEAL1 TCEAL3 TDRD7 TEAD1 TEKTIP1 TENT5A TES TFPI2 TGFB2 TGFBR3 THAP10 THAP8 THBD THEMIS2 TICAM1 TIPE3 TK1 TLE4 TLR3 TM4SF18 TM7SF2 TMEFF2 TMEM106A TMEM123 TMEM140 TMEM141 TMEM158 TMEM171 TMEM200C TMEM229B TMEM268 TMEM273 TMEM35A TMEM62 TMEM87B TMEM8B TMEM98 TMT1A TNFAIP3 TNFRSF10D TNFRSF11A TNFRSF12A TNFSF10 TNFSF13B TNFSF15 TNFSF18 TP53 TP53I3 TPCN1 TRAF1 TRAFD1 TRANK1 TRAPPC6A TREH TRIB1 TRIB3 TRIM14 TRIM21 TRIM22 TRIM25 TRIM26 TRIM38 TRIM5 TRIM56 TRIM69 TRIO TRPC4 TSC22D1 TSC22D2 TSPAN10 TST TTC12 TTC39A TTC39B TUBA1A TUBA4A TYMP TYRO3 U2AF1 UAP1 UBA7 UBE2C UBE2L6 UBR4 UCP2 UGCG UHRF2 UQCRB USP15 USP18 USP25 USP42 VAMP8 VEGFC VIM VRK2 VSIG10L VWA5A WARS1 WDFY3 WHAMM XAF1 XDH XRN1 YEATS2 ZBP1 ZBTB21 ZBTB42 ZC3HAV1 ZCCHC2 ZCCHC24 ZFYVE26 ZMAT3 ZNF107 ZNF423 ZNF462 ZNF488 ZNF503 ZNF804A ZNFX1 ZNRF2 ZSWIM4 ZSWIM6
Column: 41467_2025_63149_MOESM3_ESM.xlsx-Supplementary_Data_1-gene_name

Genes (515): ABCA1 ABCG2 ACAT2 ACKR4 ACO1 ACP5 ADAR ADCY2 AFF3 AIM2 AK1 AKR1B10 AKR7A2 ALDH1L2 ALDH3B1 ALDH4A1 ALDH7A1 ANAPC15 ANGPT4 ANGPTL4 APOBEC3F APOBEC3G APOL1 APOL6 ARRB1 ARRB2 ARRDC3 ARSG ASAH1 ASAH2B ASNS ASS1 ASTN2 ATF3 ATPSCKMT AURKB AXL BAMBI BATF2 BAZ1A BHLHE40 BIRC2 BIRC3 BIRC5 BMF BMP2 BRIP1 BST2 BTN3A1 BTN3A3 C3AR1 CACNA1I CASP1 CASP10 CAT CBS CCL15 CCL20 CCL23 CCL4 CCL5 CD274 CD36 CD47 CD59 CD99L2 CDCA3 CEACAM1 CEBPB CENPM CETN2 CETP CFB CFD CFLAR CGAS CHAC1 CHMP5 CLDN1 CLDN14 CLU CMBL CNOT6L CPEB2 CPEB3 CROT CRYL1 CSF2 CSRNP1 CTSH CTSS CUBN CXCL1 CXCL10 CXCL11 CXCL2 CXCL3 CXCL8 CYFIP2 DBI DBP DCP1A DDIT3 DDX60 DDX60L DHFR DHRS9 DHX58 DKK1 DLL1 DOCK4 DPP4 DTX3L DUSP1 DYRK1A E2F7 EDN1 EEF1A1 EEF1A2 EEF1B2 EFNB1 EGR1 EIF2AK2 EIF3F EIF4B ELL2 EMILIN1 ENKUR EPHX1 ERAP2 ESRRB ETFB ETS2 FABP4 FDXR FGF1 FGF2 FGF5 FLRT3 FLT1 FMR1 FOSB FOSL1 FOSL2 FOXA1 FOXC1 FOXC2 FST FSTL1 FSTL3 FTL FZD5 GALK1 GALNT11 GALNT12 GALNT2 GALNT6 GBP1 GBP3 GBP4 GBP5 GCH1 GCNT1 GGT1 GLI2 GMPR GNAZ GNB5 GPC1 GRB10 GRIN2C GSN GSTA4 GSTM4 GTPBP1 H1-0 H2BC21 HADH HDAC9 HELZ2 HEPH HERC5 HERC6 HK2 HLA-B HLA-C HLA-F IDH2 IFI16 IFI27 IFI35 IFI44 IFI44L IFI6 IFIH1 IFIT1 IFIT2 IFIT3 IFIT5 IFITM1 IFITM3 IFNB1 IFNL1 IFNL2 IFNL3 IFRD1 IGFBP3 IL11 IL12A IL12RB1 IL15RA IL1A IL1RAP IL20RB IL22RA1 IL23A IL27RA IL32 IL33R IL4I1 IL6R IL7 IL7R INHBA IRF1 IRF2 IRF2BPL IRF7 IRF9 IRS1 ISCU ISG15 ISG20 JAK2 JPH3 JPH4 KBTBD8 KCNG1 KCNMB4 KCNN3 KLF4 KLF6 KLHL21 KLHL42 KRT33B KRT34 KYAT1 KYNU LAP3 LDLRAP1 LFNG LGALS3 LGALS3BP LGALS9 LGMN LIF LIN28B LMNA LMO2 LOXL1 LRP2 LY6E LYNX1 LYVE1 MACROD2 MAFK MAGEA2B MCL1 MDH1B MET MLKL MMAB MOCOS MOV10 MPP1 MSR1 MSRB2 MSX1 MT-CO3 MTHFD2 MVD MVK MX1 MX2 MXD1 MYC MYCBP2 MYD88 NCOR2 NECTIN1 NFE2L3 NFKBIZ NKX3-1 NLGN1 NLRC5 NLRP3 NME3 NMI NOTCH2 NPR3 NPTXR NR1D1 NR3C1 NR4A1 NR4A2 NR4A3 NRIP1 NT5C3A NT5E NUDCD1 NUPR1 NXN OAS1 OAS2 OAS3 OASL OPTN OSTC P2RX6 PANK1 PANX1 PARD3 PARD6A PARP10 PARP12 PARP14 PARP6 PARP9 PATL1 PATL2 PBK PCK2 PCYOX1 PDCD1LG2 PDE6G PHACTR4 PI4K2B PIERCE1 PIERCE2 PIK3C2G PLAC9 PLAGL1 PLAT PLAUR PLK2 PLSCR1 PMAIP1 PML PMVK PNPT1 POLR2L PPP1R13L PPP1R15A PRKCE PROS1 PSAT1 PSCA PSMB8 PSMB9 PTGFR PTGS2 PTHLH PTN PTPRC PVR RBCK1 RBM43 RBMS3 RCAN1 RCN2 REC8 RELB RETNLB RGMB RGS5 RHBDF2 RICTOR RIGI RIPK2 RMI2 RNASEL RND1 RND3 RNF19B RNF213 RNF31 RPL22 RPL23 RPL3 RPL5 RPL7 RPL7A RPL9 RPLP0 RPS3 RPS3A RPS4X RPS6 RPS8 RRAGB RSAD2 RTP4 RUNX1 S100A4 SAMD9 SAMD9L SAMHD1 SCARB2 SCN1B SCN8A SCN9A SCO2 SELP SERPINB9 SERPINE1 SESN1 SGK1 SHANK2 SHFL SIRPB1 SIX1 SLC1A4 SLC2A1 SLC3A2 SLC40A1 SLC43A2 SLC47A1 SLC7A1 SLC7A5 SMOC1 SMPD2 SMURF2 SNAI1 SOCS1 SP100 SP110 SPACA9 SPC24 SPC25 SPDEF SPEN SPHK1 SPP1 SPRED2 SPRY4 SSC4D SSR2 STAT1 STAT2 STMN1 STN1 STX11 SUMF1 SYNE1 TAP1 TAP2 TCEAL1 TCEAL3 TEKTIP1 TGFB2 TGFBR3 THAP10 THAP8 THBD TICAM1 TK1 TLR3 TM7SF2 TMEM98 TNFAIP3 TNFRSF10D TNFRSF12A TNFSF10 TNFSF13B TNFSF15 TNFSF18 TP53 TP53I3 TRAF1 TREH TRIB1 TRIB3 TRIM21 TRIM22 TRIM25 TRIM38 TRIM5 TRIM56 TRPC4 TST TUBA1A TUBA4A TYMP TYRO3 UBA7 UBE2C UBE2L6 UBR4 UGCG UHRF2 UQCRB USP15 USP18 USP25 USP42 VAMP8 VEGFC VIM WARS1 XAF1 XDH XRN1 ZBP1 ZC3HAV1 ZMAT3
Column: 41467_2025_63149_MOESM3_ESM.xlsx-Supplementary_Data_2-Unnamed_4

Genes (16): ACTA2 BAMBI CYFIP2 EFR3B EIF2AK2 ESRRB FDXR IFIT1 IFIT3 PHLDA3 PTGS2 SAMD9 SP110 TLR3 TRIM22 ZC3HAV1
Column: 41467_2025_63149_MOESM3_ESM.xlsx-Supplementary_Data_3-Unnamed_8

Genes (72): ABCG2 ABTB3 AK1 ARRB1 ATF3 BAMBI CEACAM1 CFLAR CMBL COL12A1 CPM CTSH CYFIP2 DKK1 DOCK4 DOK3 EFR3B EIF2AK2 ELL2 ESRRB FAM167A FDXR GDPD5 IFIT1 IFIT3 IL1RAP IL7 IRF1 KIF26A KLHL21 LDLRAP1 LIF MET NCF2 NDRG4 NR3C1 NR4A3 NT5E PCGF5 PCLO PLAGL1 PLK2 PMAIP1 PML PODXL PRRG4 PTGS2 RAB6B RBM43 RHBDF2 RND3 RNF19B SAMD9 SASH1 SCARA3 SERPINE1 SESN1 SGK1 SIK1 SIX1 SP110 SPSB1 SULF2 TGFBR3 TLR3 TM7SF2 TNFRSF10D TP53I3 TRIM22 ZC3HAV1 ZCCHC24 ZMAT3
Column: 41467_2025_63149_MOESM3_ESM.xlsx-Supplementary_Data_3-Unnamed_13

Paper: PMC12365182
